Gene lists read by software from the paper's tables and supplementary files (Rummagene). Names were converted to human gene symbols, whatever the organism studied; row order is not kept.

Genes (201): NAMPT CXCR4 KEAP1 NOD1 CRBN IDH1 PDE5A HSPA1A EIF4E PTK2 CYP19A1 AKT1 VCP PRKCA MAP3K8 IMPDH1 GLS CHEK1 CAPN1 CETP LEMD3 USP7 SOS1 PSENEN MET ACACA KIFC1 MAP2K5 AXL PRMT6 PDE4A ATF6 TYK2 FLT3 SLC25A1 SMG1 CYP11B1 FAS EHMT2 FOLH1 NOX1 PRRT2 RHOA AVPR2 TRPM5 F2R MAP4K4 EED PDK1 FFAR1 RIPK1 ERN1 ADA MAPK8 RARA OPRK1 NCOA3 SMO TOP2A PSMA1 DOT1L ABCB1 AGTR1 ACE MCL1 ALDH7A1 ZNF215 CYP17A1 CSF1R VDR MT-CO1 TTK ABL1 PPARA CENPE FAAH SRC PDGFRB EPHB4 WEE1 TRIO TNKS NR3C2 TP53 LAP3 DHFR IRAK1 BRPF1 LRRK2 TOP1 GBF1 MAPK7 ENPP2 PARG MAP3K13 TRPA1 NAV1 MAP2K7 PTPN11 NEDD8 SPHK1 SCD PRKDC TRPV1 S1PR1 KDR HMGCR USP1 PLK1 CECR2 PORCN PGR PNMT DPP4 PIK3C3 TERT SMARCA4 ALOX5AP TNFRSF10B MRE11 KCNK18 CAMKK2 KIF11 DYRK1A EIF2AK3 CTSK DAG1 UQCR11 CPT1B XDH MAOB PKD1 STAT3 DDHD2 ZHX2 BTK EGFR KDM1A ALK P2RX7 CXCR2 TGFBR1 AVP ACHE BCL2 MAP3K5 PIM1 DUSP6 TLR7 SGK1 DNMT1 GRIN1 PRMT5 PRMT3 CLK1 GAPDH ITK POLA1 SPR HIF1A SMYD2 TKT RPS6KB1 HK2 NPC1L1 LYN BCL6 NR5A1 AR CARM1 SYK LOXL2 HDAC9 COPS5 ATM KDM2B IDH2 PDE6D L3MBTL3 DDR1 GAA CERK NDC80 MTOR IDO1 FGFR4 TUBB EIF2AK4 ATR BACE1 LCK SQLE MDM2 XPO1 MAPKAPK2 DSPP WDR5 LIFR SLC6A4 IGF1R G6PD
Column: 43018_2023_577_MOESM9_ESM.xlsx-MV_chem_screen_H23-Fig_4_Compound_treatment_data_for_NCI-H23R_vs_NCI-H23P; 43018_2023_577_MOESM9_ESM.xlsx-MV_chem_screen_H23-Fig_4_Compound_treatment_data_for_NCI-H358R_vs_H358P

Paper: PMC10293011
